Paper: PMC6704173
Gene lists read by software from the paper's tables and supplementary files (Rummagene). Names were converted to human gene symbols, whatever the organism studied; row order is not kept.

Column: 41598_2019_Article_48435.nxml--Name
Caption: were investigated in this study. The cutoff for log FC of mRNAs is 0.671, 56**3**  Top 50 differentially expressed mRNAs, half up-regulated, half down-regulated, in CI samplesDRD2ADORA2ADRD1BCL11BRGS9SIGLEC5MYORGGPR88FILIP1PDE10AANO3TRPC1LOC102556148NAT8F3KLHL13GPR6PDE1BRASGRP2NEU2TMEM121BSLCO1C1P2RY12WDR17OLFM3
Genes (21): C1QB CD14 CD63 CEBPD CP CTSZ ERBIN FGL2 GFAP GPNMB GPR84 HMOX1 HSPB1 ISG15 LCN2 LGALS3 SERPING1 SPSB1 STAT3 TNFRSF1A TSPO

Column: 41598_2019_Article_48435.nxml--Name_1
Genes (22): ADORA2A ANO3 BCL11B DRD1 DRD2 FILIP1 GPR6 GPR88 KLHL13 MYORG NEU2 OLFM3 P2RY12 PDE10A PDE1B RASGRP2 RGS9 SIGLEC5 SLCO1C1 TMEM121B TRPC1 WDR17
